Paper: PMC10225210
Source: Rummagene, which extracts columns of genes from supplementary tables. Genes are given as human symbols even where the study used another organism, and not in the table's order.

Column: CAM4-12-10187-s003.docx-0-CPF_5
Caption: nonsynonymous copy number variants, single‐nucleotide variants, and multi‐nucleotide variants for 45 DDR genes (Table **S1**)  Table S1–S3  Click here for additional data file
Genes (5): ATR ATRX CHEK2 ATM CHEK1

Column: CAM4-12-10187-s003.docx-0-HRR_16
Caption: nonsynonymous copy number variants, single‐nucleotide variants, and multi‐nucleotide variants for 45 DDR genes (Table **S1**)  Table S1–S3  Click here for additional data file
Genes (16): RAD54L RAD51 BARD1 CDK12 WRN RAD51C RAD52 RAD54B BRCA1 BLM BRCA2 ARID1A RAD51B XRCC3 BAP1 RAD51D

Column: CAM4-12-10187-s003.docx-0-MMR_5
Caption: nonsynonymous copy number variants, single‐nucleotide variants, and multi‐nucleotide variants for 45 DDR genes (Table **S1**)  Table S1–S3  Click here for additional data file
Genes (5): MLH1 PMS2 MSH2 POLD1 MSH6

Column: CAM4-12-10187-s003.docx-0-BER_7
Caption: nonsynonymous copy number variants, single‐nucleotide variants, and multi‐nucleotide variants for 45 DDR genes (Table **S1**)  Table S1–S3  Click here for additional data file
Genes (7): MUTYH PARP4 PARP3 POLE PARP1 APEX1 PARP2

Column: CAM4-12-10187-s003.docx-0-FA_10
Caption: nonsynonymous copy number variants, single‐nucleotide variants, and multi‐nucleotide variants for 45 DDR genes (Table **S1**)  Table S1–S3  Click here for additional data file
Genes (10): PALB2 FANCC FANCL FANCA FANCD2 BRIP1 FANCM FANCG FANCF FANCE

Column: CAM4-12-10187-s003.docx-1-Gene
Caption: nonsynonymous copy number variants, single‐nucleotide variants, and multi‐nucleotide variants for 45 DDR genes (Table **S1**)  Table S1–S3  Click here for additional data file
Genes (20): SPTA1 ARID1A APC AMER1 PIK3CA PIK3R1 TCF7L2 KRAS FAT4 LRP1B SOX9 ATM ACVR2A TP53 LRP2 GLI3 FAT3 FBXW7 RNF43 SMAD4

Column: CAM4-12-10187-s003.docx-2-Gene
Caption: nonsynonymous copy number variants, single‐nucleotide variants, and multi‐nucleotide variants for 45 DDR genes (Table **S1**)  Table S1–S3  Click here for additional data file
Genes (19): ARID1A KMT2D CARD11 PIK3CA CREBBP ACVR2A SMAD4 RNF43 AMER1 TP53 FBXW7 APC LRP1B PTEN FAT4 KRAS TGFBR2 TCF7L2 B2M
